Paper: PMC6409308
Gene lists read by software from the paper's tables and supplementary files (Rummagene). Names were converted to human gene symbols, whatever the organism studied; row order is not kept.

Column: fphar-10-00177.nxml--Gene
Caption: significantly associated with OLA response of 79 Han Chinese SCZ patients in discovery cohort. **Table 2**  12 SNPs that were found to be significantly associated with responses to olanzapine treatment, by targeted sequencingCPS1DRD3PLK5 (neighboring gene)CTD-2307P3.1PRKAG2SUPT16HUGT1A4CD320IDO2 (neighboring gene)LDHAP5 (neighboring gene)OAT
Genes (9): DRD3 OAT PRKAG2 CPS1 PLK5 SUPT16H UGT1A4 CD320 IDO2
